Paper: PMC10244909
Gene lists read by software from the paper's tables and supplementary files (Rummagene). Names were converted to human gene symbols, whatever the organism studied; row order is not kept.

Column: mmc4.xlsx-Dataset_S3_-_log2_intensities-Protein
Caption: Table S4
Genes (631): ABCA10, ABCC1, ABCC3, ACBD3, ACE2, ACLY, ACSL3, ACSL4, ACTA2, ACTB, ACTL8, ACTR2, ACTR3, ADAM9, ADGRG6, ADRM1, AGR2, AHNAK, AHR, AKAP8, AKR1A1, AKR1B15, ALDH1A1, ALDH7A1, ALDOA, AMPD2, ANGPTL7, ANO1, ANO6, ANP32E, ANTXR1, ANXA1, ANXA13, ANXA2, ANXA4, ANXA5, AP1B1, APLP2, APP, AQP1, ARF1, ARF4, ARHGDIA, ARHGEF10L, ARL2, ARL8B, ARPC5, ASS1, ASXL2, ATAD3A, ATIC, ATP11A, ATP1A1, ATP2A1, ATP2B1, ATP2B4, ATP5F1B, ATXN10, AUP1, AXL, BAG6, BAIAP2, BAIAP2L1, BCOR, BIN1, BIRC6, BMERB1, BRAP, C19orf67, C5orf15, CA2, CADM1, CALML5, CAPN5, CAPN9, CAPZB, CARMIL1, CASK, CAV1, CBR4, CBX3, CCDC158, CCDC178, CCDC40, CCT2, CCT6A, CCT7, CCT8, CD44, CDC42, CDH17, CDH7, CDHR2, CDKN2AIP, CEP290, CFL1, CHD7, CHIC2, CHMP4B, CIB1, CLASP2, CLDN1, CLDN15, CLDN18, CLDN2, CLDN3, CLIC1, CLIC3, CLINT1, CLTC, CMPK1, COL12A1, COL17A1, COPA, COPS2, CPA3, CPNE3, CPNE8, CPS1, CRABP2, CRCT1, CSNK1A1, CSTA, CTNNA1, CTNNA2, CTNND1, CUL5, CYB561, CYP51A1, CYRIB, DAG1, DBI, DCDC1, DCTN5, DCUN1D1, DDB1, DDI2, DDX1, DDX23, DDX5, DHX9, DIP2B, DLD, DNAH9, DNAJB2, DNAJC5, DRG1, DTX3L, DUOX2, DUOXA2, DYNLRB1, ECHDC1, EEA1, EEF2, EFHD2, EFNB1, EGFR, EIF2AK3, EIF3A, EIF4A1, EMB, EML3, ENAH, ENO1, EPB41L1, EPB41L2, EPCAM, EPHA1, EPHA2, EPN1, EPPK1, EPRS1, EPS15, EPS15L1, EPS8, ERBB3, ERH, ESYT1, EVPL, EWSR1, EZR, F11R, F3, FABP1, FABP4, FAF2, FASN, FBP1, FIS1, FKBP4, FLNA, FLNB, FLNC, GAPDH, GCN1, GFPT1, GFUS, GGA3, GGPS1, GINM1, GJA1, GJB1, GNAQ, GNB1, GNB2, GNG12, GOLGA4, GOLGB1, GPI, GPRC5A, GPRC5B, GPRC5C, GSTP1, GZMK, H1-10, H1-2, H1-3, H1-4, H1-5, H2AC20, H2AC21, H2AC6, H2BC11, H2BC21, H3C15, H4C1, HBA1, HBS1L, HDAC1, HEATR1, HID1, HLA-E, HM13, HMGA1, HNRNPA1, HNRNPAB, HNRNPC, HNRNPF, HNRNPK, HNRNPL, HNRNPU, HSD17B12, HSP90AA1, HSP90AB1, HSPA1B, HSPA8, HSPA9, HTATIP2, HUWE1, IDE, IDH1, IFI27, IFT27, IGF2BP2, IL32, ILF2, ILF3, IMPDH2, IQGAP1, IQGAP3, ISG20, IST1, ITCH, ITGA2, ITGA3, ITGA6, ITGB1, ITGB4, ITM2B, ITM2C, ITPR3, JPT1, KHSRP, KRT17, KRT18, KRT19, KRT5, KRT6A, KRT7, KRT72, KRT8, KRT84, KRTCAP3, KYNU, LAD1, LAMTOR1, LAMTOR3, LAP3, LAPTM5, LARS1, LDHA, LDHB, LGALS4, LGALS7, LMNA, LMNB1, LRBA, LSM14B, LSS, LTA4H, LYN, LYPLA1, LYST, MACROH2A1, MANSC4, MAPRE1, MATR3, MERTK, MGAT5, MGRN1, MIB1, MICU2, MON2, MORC3, MSL1, MSN, MTMR1, MTSS2, MTX1, MUC1, MUC13, MUC17, MVB12A, MVP, MX1, MYCT1, MYH13, MYH14, MYH9, MYL12A, MYL6, MYO1B, MYO1C, MYOF, NAA50, NACA, NAE1, NAPEPLD, NASP, NAV2, NBAS, NBEAL2, NCEH1, NDFIP2, NDRG1, NDUFA8, NEDD8, NFS1, NGLY1, NHERF1, NIBAN2, NME1, NME2, NOMO3, NPM1, NSFL1C, NUCLEOLIN, NUP153, NUP155, NUP93, OCLN, OGT, OTUB1, PA2G4, PABPC1, PACSIN2, PAICS, PAPSS1, PAPSS2, PARP4, PCDH1, PCLAF, PCNA, PDCD6IP, PDXDC1, PDYN, PDZK1IP1, PEBP1, PEG10, PFDN2, PFN1, PGAM1, PGK1, PGRMC1, PICALM, PIP5K1A, PKM, PLAA, PLEC, PLLP, PMP2, PNP, PODXL, POF1B, POR, PPA1, PPFIBP1, PPIA, PPL, PPM1B, PPP1CA, PPP1CC, PPP1R12A, PPP2CA, PPP2R1A, PPP2R5C, PRDX1, PRKAR1A, PRMT9, PROM1, PRRG1, PRSS54, PSAT1, PSMA1, PSMA2, PSMA6, PSMB1, PSMB5, PSMC2, PSMC3, PSMC5, PSMC6, PSMD1, PSMD13, PSMD2, PSMD4, PSME2, PSME3, PTGER4, PTMA, PTMS, PTPRF, PTPRJ, PTTG1IP, PYGM, QDPR, RAB11B, RAB11FIP1, RAB11FIP5, RAB14, RAB1B, RAB25, RAB27B, RAB2A, RAB3D, RAB7A, RABAC1, RABGEF1, RAC1, RAC2, RACK1, RAD23A, RAD23B, RALA, RAN, RANGAP1, RAP1B, RAP1GDS1, RBBP4, RBBP7, RBMX, RDX, RER1, RHOA, RHOB, RHPN2, RICTOR, RNASET2, RNF114, RNF128, RNF170, RNF25, RPL10, RPL10L, RPL11, RPL12, RPL18A, RPL19, RPL22, RPL23A, RPL27, RPL3, RPL4, RPL6, RPL7A, RPL9, RPLP0, RPLP2, RPS10, RPS13, RPS16, RPS17, RPS2, RPS20, RPS24, RPS25, RPS27A, RPS3, RPS7, RPS8, RPSA, RRBP1, RTEL1, RUVBL2, RXFP3, S100A10, S100A11, S100A14, S100A4, S100A6, S100P, SACK1H, SCAMP1, SCAMP3, SCAMP4, SCP2, SCYL3, SDCBP, SDR16C5, SDSL, SELENOI, SEPTIN2, SERPINA3, SERPINB1, SERPINB3, SERPINB5, SET, SFN, SGPL1, SGTA, SH3BGRL2, SH3BGRL3, SH3BP4, SKP1, SLC12A2, SLC15A1, SLC16A1, SLC16A3, SLC16A4, SLC19A3, SLC1A1, SLC1A4, SLC1A5, SLC22A14, SLC25A11, SLC29A1, SLC2A1, SLC2A6, SLC34A2, SLC38A2, SLC38A5, SLC3A2, SLC40A1, SLC44A4, SLC5A1, SLC6A14, SMARCA4, SMARCC2, SMC1A, SNAPC4, SND1, SOD1, SORD, SPAG17, SPATS2L, SPINT2, SPTBN1, SQSTM1, SRI, SRSF1, SRSF3, SSB, ST13, ST14, STIP1, STOM, STX18, STXBP2, SUCLA2, SULT1C2, SUMO1, SUMO2, SUPT5H, SYNGR2, TAGLN2, TALDO1, TAP2, TBC1D15, TCIRG1, TCP1, TESC, TFG, THOC2, TKT, TLN1, TM9SF3, TMC4, TMC5, TMEM165, TMEM230, TMEM59, TMEM87A, TMEM87B, TMPO, TMPRSS2, TMSB10, TMSB4X, TMT1B, TMUB1, TNFAIP2, TOLLIP, TOM1, TOM1L1, TOM1L2, TOMM70, TOR4A, TPD52, TPD52L2, TPI1, TPM1, TPM4, TPPP3, TPT1, TRIM28, TRPV4, TSC22D1, TSN, TTC12, TTN, VSIR, ZNRD2

Column: mmc5.xlsx-Dataset_S4_-_correlations_PAMG-Protein
Caption: Table S5
Genes (38): ACE2, ACSL4, ARL2, CADM1, CCT7, CD44, CSNK1A1, DDI2, DDX23, FABP4, GAPDH, GOLGB1, H2AC6, HSP90AA1, HSP90AB1, ITGB4, KRT8, LSM14B, LYN, MTMR1, MVB12A, PCNA, PPIA, PSMD2, PSMD4, PTPRF, RAB27B, RAP1B, RBMX, RPL19, SFN, SOD1, SPINT2, TALDO1, TKT, TMC5, TMEM87B, TMSB4X
